Paper: PMC12808398
Gene lists read by software from the paper's tables and supplementary files (Rummagene). Names were converted to human gene symbols, whatever the organism studied; row order is not kept.

Column: Table2.xlsx-MRGs-A2M-AS1
Genes (408): ACSF2, TRIM26, IFNG, SIRT6, KMT2D, LOX, IFNA8, DSTN, IFNA10, IL1B, ACO1, ANO1, MMD, FLT3, CASP3, NRAS, CDCA3, PGRMC1, LIAS, IFNA21, SCARA5, SMG9, BRD7, AQP5, BRPF1, USP11, FLNB, TRIM46, NDUFA11, MICU1, USP7, SIRT3, ATG4D, ATG5, IFNA14, TLN1, HILPDA, RRM2, ALOX15B, ERN1, GLS2, LYRM1, ATF4, FTH1, MTF1, SMAD7, NOX3, ACSL1, ATG13, NDUFB10, TGFB2, IFNA13, TP53, PIEZO1, LCE2C, SLC11A2, HMOX1, PER2, CD2AP, IREB2, SQSTM1, ATF3, SP1, CAPZB, MAPK9, CDKN2A, H3C12, NDUFB6, GABARAPL1, LCN2, RELA, RPL8, IFNA17, ISCA2, SLC38A1, DLST, FABP4, EMP1, PDIA2, NDUFS1, MAPK3, ATG3, H3C7, LIG3, KRAS, H3C11, DDIT4, DBT, PPAT, FSCN1, MYH9, PTGS2, GCSH, MAP3K11, PEX10, MYL6, PER1, G6PD, TSC1, IKBKG, PANX1, FDX1, PHKG2, TGFBR1, MAP3K14, INF2, SCP2, ABCC1, TLR4, CRYAB, MYH10, SNCA, HIF1A, ALOX12, H3C10, MIB1, PEX12, PEBP1, IL6, NFE2L2, ALOX12B, H3C3, EGLN2, TIMP1, ALOX15, NFKB1, RAPGEF3, LONP1, CYGB, DLAT, TGFB1, PHF21A, RRM1, SLC3A2, CS, PRKAA1, HSP90AA1, IFNA1, DPYD, MEN1, GLS, TNFAIP3, TNF, POR, MAPK1, SOCS1, IRF7, DDR2, AOC1, SNX5, CHAC1, FAR1, COX7A1, MAPK8, SLC31A1, CD82, SLC6A14, DUOX1, KEAP1, CAV1, GABARAPL2, QSOX1, GSK3B, ACO2, DNAJB6, MIOX, LGMN, PDHB, SSBP1, IFNA5, NCOA4, MIB2, LIPT2, PADI4, CA9, LIFR, NDUFC1, CPEB1, ALKBH5, BID, H3C4, POM121L12, BECN1, LIPA, IKBKB, S100A8, CYP4F8, ACSL4, SOCS2, COMMD10, SELENOI, METTL3, NOX4, H3C6, FLNA, FBXW7, SOX15, STING1, GPAT4, DLD, KDM6B, TAFAZZIN, TRIM21, MYCN, IQGAP1, KDM1A, IFNA16, NDUFB2, PRKCA, HPCAL1, GRIA3, NR2F2, PEX3, H3C13, HDDC3, ETHE1, ELAVL1, SLC25A28, TTPA, PRKAA2, ZEB1, IDO1, BRD4, TIMMDC1, ADAM23, PIK3CA, TFRC, FADS1, TMEM164, NDUFV2, AGPAT3, H3C1, LRPPRC, TNFAIP1, INTS2, FUNDC1, ACADSB, BAP1, GLRX5, GSTZ1, ATP7B, MDM4, IFNA4, AMN, PCDHB14, BACH1, CHP1, FUNDC2, MTCH1, HMGB1, EHMT2, ALOX5, CHUK, PAQR3, ARMC5, RPN1, COX4I2, SAT1, CGAS, BSG, SLC1A5, H3C14, IFNA7, MTDH, H3C8, DUOX2, ATP5MC3, KLF2, CD74, AEBP2, ACSL3, NR1D2, EIF2AK2, NDUFC2, CDO1, METTL14, BAX, LPCAT3, FADS2, TIPE2, SNX4, CFL1, SMPD1, TUG1, NCKAP1, DCAF7, IDH1, EGR1, PGD, ATM, GOT1, CYB5R1, HERPUD1, RND1, YAP1, HMGCL, ACVR1B, PPARG, NDRG1, ACTN4, IFNA2, MCOLN1, SLC7A11, NR1D1, CX3CL1, CAVIN1, CYBB, MAP1LC3A, UHRF1, WIPI1, USP14, AGPS, CARM1, H3C2, SEC24B, ATG16L1, ICA1, DPP4, CLTRN, EPAS1, KDM5C, SLC39A14, IFNA6, PDHA1, GJA1, TF, LIPT1, CIRBP, ACTB, MPO, SMG1, DPEP1, CTSB, PEX6, EIF4E, ANO6, PLAT, WWTR1, ATG7, SND1, ALOXE3, H3C15, YTHDC2, MYB, KMT2B, HRAS, TRIM59, VDAC2, MDM2, AQP3, ULK1, GYS1, TBK1, OSBPL9, LIPM, PTEN, NUBPL, TIMM9, SLC39A7, POLD1, NUAK2, AQP8, NUP62, CARS1, SPATA2, CDC27, NLRP3, HDLBP, LIN28A, PEX2, P2RX7, SLC25A37, CCDC6, WIPI2, NOX1, APP, TRPM7, P4HB, KDM5A, YY1AP1, PTPN6, SIRT1, FOXO4, TOR2A, RB1CC1, TFR2, CD38, FOXO3, NTRK2, NDUFA1, EGFR, ULK2, PRKCB, LPIN1, MAPK14, MCU, MLLT1, ELOVL5, EPHA2, GMFB, NOX5, SPHK1, SDHB, EMC2, YY2, MFN2, FBXO31, PDLIM1
